Gene lists read by software from the paper's tables and supplementary files (Rummagene). Names were converted to human gene symbols, whatever the organism studied; row order is not kept.

Genes (9): TGFBR2 KLK2 TMPRSS2 NKX3-1 TGFBR1 SMAD2 TGFB2 SMAD3 ACTA2
Column: v1.xml-Table_2-Category

Paper: PMC13541448
